Paper: PMC7678849 (part 1 of 8)
Source: Rummagene, which extracts columns of genes from supplementary tables. Genes are given as human symbols even where the study used another organism, and not in the table's order.

Column: 41467_2020_19579_MOESM17_ESM.xlsx-Sheet1-Genotoxic_stress_responsive_OCTFs_33_targeting_genes_647
Caption: were directly regulated by 33 diverse OCTFs during adaptation to genotoxic stress (Supplementary Data **14**)  Supplementary Dataset 14
Genes (614): ANPEP, ILKAP, SOX4, SPAST, ZFP90, JRK, ATXN1, LFNG, STOML1, HSPB8, XRCC2, MTMR12, CDYL, TIMP4, ITPR1, TCP11L2, RBSN, COPS7B, NSUN2, STK11, F2R, GOLIM4, BRF2, TOP6BL, BASP1, MED16, NUB1, GDAP1, HCN3, ITPR2, TRIM56, CALML6, AGO2, KCTD10, JAG2, FNBP1, GHITM, ITPRIPL2, ZNF592, OSGIN2, TMEM74, PSMG1, TLE2, NSMCE2, EDEM1, PPP4R3A, SH3BP5, PPL, EXOC8, LASP1, SARAF, CHCHD6, TBX3, RASAL1, SLC35B2, ATP6V1D, AHSG, CDKN1A, FLNC, MUC1, LINGO1, DRC11, RANBP9, CHSY1, ZBTB35, TLE3, RNF112, TNFSF9, COX20, LIMS1, SSUH2, TBC1D5, CIMAP1B, PCYOX1, BRPF1, ACTN4, TNRC18, TMSB10, ATF1, H4C9, CIB1, ZMPSTE24, APH1A, C14orf180, AIP, CWC25, KCNJ18, THAP1, H2AC21, IFTAP, PKNOX1, VPS45, DNMT3A, BCL2L1, C8orf44-SGK3, TNPO1, PDZD2, AKAP1, AEN, SEMA7A, PABPC1, NFXL1, AP3S2, MIDN, TAX1BP3, SEMA4B, MBOAT1, HCFC2, DDIT4, GPSM1, PAIP1, ARRB2, EDN2, TNFRSF14, ISL2, EFNA1, KAZALD1, CRTC3, SPTBN1, SLC41A3, DUSP5, REL, SMIM8, MED10, NADK2, RAB21, CNST, PRKAA1, RHBDF1, GSDMD, MYO10, HIKESHI, DTWD1, ZFHX2, RPRD2, ABLIM2, RALB, LMAN1L, ADGRB2, CPNE8, GDF15, CLK3, VPS51, TMEM267, ATXN7L1, PALLD, CCT5, MISO1, THUMPD3, CXCL8, TSPAN1, CPNE7, TMEM94, SECTM1, NUTF2, SORBS3, SERPINB6, EIF4B, ACTR3, CHRNA5, SLC45A1, GALNT6, GBA1, SAP130, TMTC1, FRS2, RBM28, CHST3, AGFG2, S100A2, SLC12A7, KLF4, CCDC191, TSPAN32, AHNAK2, SP1, NR1H3, LRRK1, RTN4, HACE1, LOXL1, ARHGEF16, C1orf56, MET, NUP155, FSD1, GNA15, ENTPD2, TSEN2, FRMD5, SPIRE2, NR6A1, DSP, SOCS3, ITGA11, NUP35, ATR, BHLHE40, ACTR8, TNFRSF8, MARCHF6, SLC39A1, MTHFSD, LRRC8D, KHDRBS3, SATB1, GOLPH3, H1-2, DDRGK1, MED6, RNF145, CCN1, DDA1, PPP2R5B, ANKRD11, SLC1A3, TARS1, LRATD2, KRT80, TRERF1, CCDC33, TBC1D30, TDRP, PIK3C2B, CDC34, RNF19A, NUP210, SHF, KCTD21, GKAP1, PEX12, TJP3, MSL2, PRR13, JUNB, PTBP3, IBA57, FOXG1, SPECC1, PDGFB, DPP8, ATP8B3, BTBD1, LRRC28, VGLL4, NRSN2, PRTG, MNAT1, VTI1B, ACTRT3, LPIN2, PANK3, ZNF276, ISG20, LMF2, PUM2, JAGN1, GTF2I, ARHGEF10L, OXCT1, BTD, KCNMA1, TRNP1, CCNL1, CHURC1-FNTB, ARNT, BRD10, PPM1L, KIF5C, RBM17, CLDN4, VIPR2, RAB5A, DOT1L, EGLN2, SAP30BP, DOCK6, COL15A1, PPIC, THEM4, ABR, CCPG1, LSP1, MUC16, RAB1B, TMEM263, THOC3, ERH, TATDN2, SEMA3D, KIF7, ABCB1, PANK1, SLC39A6, ANKRD9, ATP6V1F, PRC1, NCOR2, VPS13B, B3GNT7, ZMAT5, IRAK2, MAX, TRIM2, ZNF239, STMN3, PRKCE, TLE4, C1QTNF3, MUC4, AMN1, VEGFC, PLXDC1, ALG10B, BBS4, ACOT11, RAD1, MYLK, BAD, STAU2, ADGRG1, HIP1, MDFI, WSB1, FURIN, EEF1D, PEX11A, PRPF3, UBAP2L, MESP1, SEC14L1, INSIG1, BLM, FHIT, EEF2K, MT1E, REPIN1, IQSEC1, B4GALNT3, ABCA2, NFATC4, ENTPD6, NR3C1, CARMIL1, PPM1B, ACAP2, PARN, RNFT2, POLM, MKNK2, STIP1, SKAP2, SPAG1, IREB2, FOS, CENPU, STEAP4, SP3, CD276, VEGFA, SLC35B4, SYNM, B3GALT6, PHF20, TRIP13, TMEM33, CCDC90B, TFAP2C, NELL2, PDP2, CBX4, CEP162, PHF21B, SKP2, WDR70, ISLR2, PHLDA1, PTP4A2, UACA, STK38L, C3, ITPKA, FOXQ1, KANK1, NFATC3, KLF10, RUSC1, IRX3, MED11, PTGER4, BOP1, ZFP36L2, SIRAL2, PLEC, TXNDC9, VHL, HSPB1, ASPHD2, TFEB, FSCN1, ARHGAP45, SGTA, RPL7, SMAD6, NPR3, ADO, RHOF, TRABD2B, LHFPL4, GTF3A, KCNN1, PAPPA, SGK1, PPFIBP1, POP4, SIN3A, TARS2, RABIF, PRKAG2, RP2, NNT, MEF2A, KAT2B, SNAP47, GADD45B, PRKD3, FA2H, SERINC5, STRA6, AP4E1, GLIS2, ANKH, TTC7A, PAGR1, PLCH2, SEMA3C, ZBTB7B, ZMIZ1, KLLN, PIK3R1, STK17A, LIFR, OAZ2, KRT18, PSMC4, NR4A1, REXO2, RCOR3, SLC12A9, HDLBP, CCNT1, ARL10, POMT1, LYSMD4, ATP8B2, C1RL, KLHL21, SLC38A1, TTLL3, PDCL3, FGFR1, SFXN3, USP10, FBXL16, ECE1, SEC13, CMBL, DNAJC21, CACNA1H, EHD1, CFAP126, GNG7, SLC7A5, GSTZ1, ABI2, SNX9, POLR2A, PTPRK, UPP1, DNAJA1, MTDH, METRNL, PON2, MKRN3, TNS2, PTPA, MPHOSPH8, ARPC1B, AHRR, B2M, ZNF2, ARL8B, BAHCC1, SP4, RPL8, CCDC86, PEX11G, POLR3E, DBN1, FAM222A, PTP4A1, KLF9, PDXDC1, GAPVD1, ATOH8, USP3, KIF27, STC2, EEIG1, SETD5, PSAP, MCL1, SPATA33, SNX16, TM2D3, NINJ2, UXS1, PCNP, SSTR5, CAMK1, DET1, ZNF354C, CCDC85C, VPS4A, NAA40, WNK2, HACL1, GID4, SLC25A39, UBXN8, VPS28, SEMA3B, TDP2, ICE1, SENP1, SLC38A2, OTUD7B, PRKDC, C5orf34, NQO2, CELSR1, PCMTD1, FANCC, MAFB, PDS5B, SOS1, PLIN4, EXOC3L4, NTAN1, ST3GAL1, SMAD2, NDUFA13, SLC8B1, RAD18, PHB1, KDM6B, KLF13, DIP2B, SFN, FAM50B, CBX2, ZBTB38, FBXO22, SYNPO, MT2A, RBL2, AP5S1, ZNF32, DDX60L, OVCA2, MANEA, SOWAHD, FOXC1, ANKRD28, CAPN7, KANSL3, SCARB1, DPH3, MECR, ZBTB7A, MAN2C1, TMEM38B, RIPK4, CDK10, PRSS36, CRTC2, RCCD1, RAB6A, PWP1, LRP1, UNG, FANCI, AMACR, ADAMTS7, GZF1, CPAMD8, ARHGAP8, ZFR, GABPB2, NRTN, BMP6, TBC1D16, IPO7, IMP4, RICTOR, SLCO3A1, SLC6A9, BAP1, TMEM116, BUB1B, P3H4, UBA52, UFSP2, PPP1R12C

Column: 41467_2020_19579_MOESM13_ESM.xlsx-Sheet1-Motif_enrichment_analysis_of_TFs_binding_sites_MEME_suite; 41467_2020_19579_MOESM13_ESM.xlsx-Sheet1-Motif_enrichment_analysis_of_TFs_targeting_genes_MEME_suite
Caption: and exhibited distinct patterns between MCF-7 and ADR-biased regions (Fig. 4b and Supplementary Data **10**)  Supplementary Dataset 10
Genes (357): POU4F2, CEBPB, ELF5, HSF4, EGR3, MYCN, POU4F3, HEY1, SRY, NR2F2, TEAD1, SOX8, HOXA10, DUX4, MAFK, ETV3, NOTO, NR4A1, ZNF24, IRF3, SP4, BHLHE40, FOXK1, REST, POU3F2, ZNF143, FOXI1, HNF4G, SPI1, FOXP2, RELB, MYF6, HESX1, CTCF, EGR1, NFYA, MNT, GATA6, YY1, NR2F1, RFX4, IRF2, BARHL2, RORC, HNF1A, TAL1, HEY2, NRL, HNF1B, GSC2, KLF14, ERG, SIX2, GRHL2, HOXC10, PBX3, CREB1, GBX2, ZBTB18, HOXC11, FOXC1, SP1, ERF, TFDP1, PBX1, VENTX, GCM1, PKNOX1, TP63, GLIS3, TBX19, OLIG2, FOXK2, KLF16, PAX1, E2F1, SIX1, CEBPG, ATF4, NFYB, SOX21, KLF4, ETV4, HSF1, TP73, RBPJ, ZBTB7A, ZNF282, TBX20, CENPB, IRF7, GATA1, SPDEF, FEV, USF2, SCRT2, MEF2C, JUNB, GATA2, ETV1, TCF3, NFIC, ZNF740, POU2F2, EN2, PPARA, TFE3, KLF13, REL, HES7, HOXB13, MNX1, NEUROD1, RUNX3, POU3F4, EGR4, GRHL1, CREB3, TGIF1, NR4A2, MAF, MYC, OLIG1, MAFG, MEF2B, ZIC3, SOX15, SREBF2, MZF1, ZIC1, MYB, EBF1, PPARG, STAT3, SCRT1, TBR1, EVX1, ALX3, JUND, SOX9, EVX2, PKNOX2, TFAP4, EMX2, GBX1, ETV5, POU1F1, ESR1, NFKB1, MEOX2, RORB, ONECUT1, NFIA, HOXC13, SOX13, ZBTB7B, TP53, TFCP2, ZNF263, INSM1, HINFP, RUNX1, LBX2, MYBL1, JUN, ONECUT3, ASCL1, NFATC3, DMRT3, POU6F1, MEOX1, RREB1, ZNF384, SOX10, KLF9, POU3F3, ETV2, ESRRB, ELF4, CLOCK, MITF, EHF, ELF3, DUXA, GSX1, FOS, SMAD2, HLF, NFIX, TBX21, RFX2, GSX2, SP8, LHX2, IRF5, HOXD12, MYBL2, MEF2A, NFE2L2, E2F2, GLI2, HIC2, E2F7, GABPA, TCF7L1, RFX5, HOXB2, FLI1, POU5F1B, SP3, HOXA2, FOSB, TEAD2, RUNX2, HSF2, E2F4, SNAI2, RARA, NR2C2, E2F6, ELK4, KLF5, RXRA, ATF7, ESR2, CEBPE, FOXB1, NFKB2, PAX3, EMX1, CEBPD, PAX5, IRF8, PHOX2A, HOXB3, PRDM1, NR3C2, MLXIPL, TEF, RAX, POU3F1, GLIS2, NFIL3, SREBF1, PITX3, HOXA13, BHLHE23, RFX3, YY2, HOXC12, ELK3, USF1, TFEC, TBX2, CDX1, LEF1, NEUROD2, BACH2, MLX, TFAP2B, PLAG1, PBX2, GSC, TGIF2, PROX1, ZBTB33, MTF1, TCF4, FOXH1, POU4F1, CEBPA, POU2F1, OLIG3, BATF, CDX2, E2F8, ZEB1, CREB3L1, EGR2, POU6F2, MIXL1, HMBOX1, HOXD13, IRF9, TEAD4, NHLH1, GCM2, NKX3-2, ARNT, ZIC4, BCL6B, RORA, FOXP1, SRF, NR1H2, SMAD3, TFEB, HNF4A, ID4, ZNF410, JDP2, FIGLA, DBP, BHLHE41, HOXD11, XBP1, ZSCAN4, ETS1, AR, GLIS1, HIF1A, MAFF, THAP1, TFAP2C, ESRRA, NKX2-8, MEF2D, NR1H4, ELK1, FOSL2, HES5, FOXF2, CTCFL, FOXA1, POU5F1, NKX2-3, TFAP2A, NRF1, PAX9, IRF1, NEUROG2, SPIC, MAX, ETV6, ELF1, FOXC2, EOMES, TWIST1, SP2, RXRB, PAX7, E2F3, FOSL1, IRF4, BATF3, STAT1, PROP1, RXRG, SOX4, MXI1, ESX1, TCF7L2, NR3C1, MSC, ZBTB7C, RELA, NFE2

Column: 41467_2020_19579_MOESM13_ESM.xlsx-Sheet1-Unnamed_4
Caption: and exhibited distinct patterns between MCF-7 and ADR-biased regions (Fig. 4b and Supplementary Data **10**)  Supplementary Dataset 10
Genes (353): TP73, TFCP2, ATF7, USF1, FOSB, CREB1, ZIC4, ZNF740, SMAD2, NR3C2, JUN, ID4, PKNOX2, MLXIPL, SREBF2, SCRT1, ELF5, FOXB1, SP4, ZBTB18, BHLHE40, RELB, USF2, MEF2B, E2F6, FOXF2, TFAP2C, SNAI2, KLF9, NHLH1, HOXA13, SCRT2, ZSCAN4, MXI1, E2F1, POU1F1, IRF7, ZBTB33, TEF, NR2F1, POU2F1, RUNX2, NFYB, RARA, DUX4, EMX2, EGR4, LBX2, POU3F4, NOTO, SOX13, TGIF1, NEUROG2, POU6F1, NFKB1, CEBPA, RREB1, HSF1, PROP1, INSM1, MIXL1, ZNF282, ERF, STAT1, MAFG, ELK3, ELK1, CDX2, HEY1, ARNT, HNF4G, MAX, FOS, MYC, E2F7, NKX2-3, GRHL2, CEBPD, DBP, BARHL2, SIX1, MSC, EVX1, E2F4, HOXB3, GATA1, MEOX1, FIGLA, GABPA, HOXA2, SOX4, XBP1, CREB3, NEUROD1, YY2, GRHL1, THAP1, MEOX2, REL, NRF1, BHLHE22, HES5, MEF2C, ATF4, GLIS1, ETV1, ZBTB7B, SP8, NR2C2, POU3F3, HNF4A, POU2F2, ZBTB7C, POU4F3, GCM1, RBPJ, RUNX3, PLAG1, OLIG2, TEAD2, NFKB2, BATF3, KLF5, ELF1, MYCN, RORA, TFEB, NR4A2, SP2, TGIF2, HSF4, ESX1, TEAD1, RUNX1, SOX8, SOX15, BACH2, NFATC3, GATA2, TAL1, RXRG, ONECUT1, SOX21, AR, BATF, TBX20, MYB, GCM2, IRF2, TCF7L1, SPDEF, NR1H2, HOXC11, MEF2A, DUXA, MYF6, MITF, MYBL2, ZIC1, EBF1, ZEB1, LEF1, EN2, NR4A1, VENTX, JUND, TP63, RFX2, MEF2D, FOSL1, ZNF410, BHLHE23, TFEC, CEBPG, POU5F1, ESR2, MAF, E2F3, NFE2, POU4F2, GSC, RAX, FOSL2, KLF13, SP3, ZIC3, SP1, TBX2, BHLHE41, MNT, NKX3-2, SREBF1, ELF4, ZBED1, FOXK2, POU4F1, PROX1, IRF5, PRDM1, ETV2, RORC, TBR1, ESR1, MNX1, ONECUT2, ZNF24, E2F2, GBX2, EGR2, HSF2, ZBTB7A, PPARG, GSX1, NFIC, GLIS2, LHX2, POU3F1, LHX6, HMBOX1, ASCL1, MLX, RFX4, REST, KLF14, FOXK1, PBX2, MAFF, GLIS3, HNF1B, EOMES, HIC2, HINFP, FOXA1, RELA, CUX1, NFIX, GSX2, CENPB, HIF1A, MAFK, STAT3, CEBPB, NFYA, PBX3, ZNF263, CREB3L1, ETS1, POU3F2, NFE2L2, HOXB13, KLF4, PAX9, CTCFL, GLI2, SPIC, EGR1, NRL, GATA6, E2F8, TFDP1, TP53, FOXH1, IRF4, NFIA, SOX10, FOXP2, OLIG1, FLI1, ZNF143, KLF16, NR2F2, SRY, RFX3, JDP2, ELK4, PITX3, ERG, SIX2, FOXC1, PBX1, PHOX2A, HNF1A, IRF9, HES7, TEAD4, IRF8, EGR3, RXRB, MZF1, TFE3, ZNF384, FOXC2, CTCF, ETV4, HLF, TCF4, TWIST1, HOXD12, CEBPE, CUX2, RORB, FOXP1, ESRRB, MTF1, FOXI1, TCF7L2, TCF3, RXRA, GSC2, ETV6, PAX5, OLIG3, IRF3, NEUROD2, TBX21, NR3C1, EVX2, ELF3, HOXB2, SRF, HESX1, PAX1, TFAP2B, CDX1, TFAP4, RFX5, NFIL3, SMAD3, YY1, ETV5, GBX1, POU5F1B, HOXD13, MYBL1, FEV, HOXC12, BCL6B, EMX1, PKNOX1, SPI1, HOXA10, ONECUT3, EHF, ESRRA, HEY2, JUNB, HOXC10, NKX2-8, IRF1, SOX9, TBX19, PPARA, ETV3

Column: 41467_2020_19579_MOESM13_ESM.xlsx-Sheet1-Unnamed_12
Caption: and exhibited distinct patterns between MCF-7 and ADR-biased regions (Fig. 4b and Supplementary Data **10**)  Supplementary Dataset 10
Genes (354): POU3F4, IRF9, NFIA, PITX3, SRY, TFAP2A, MYB, ZBTB18, POU4F2, HOXB13, GATA2, ZBTB7B, HNF4A, CREB3L1, NFIX, RXRB, CREB1, TFAP2B, FOXC1, TEAD4, RUNX3, NFIC, BACH2, DUX4, JDP2, RORA, CEBPG, HOXA2, ZIC3, ZNF263, HNF1B, RAX, PKNOX1, EGR4, ETV4, POU2F2, IRF2, E2F7, NR4A1, MXI1, ATF7, TFDP1, TCF3, RREB1, ETV6, HOXD12, MEF2C, INSM1, HOXB2, NR2F2, IRF4, FOXC2, SNAI2, MAFG, EVX2, NR2F1, ELF4, HOXC10, LHX6, HNF4G, AR, MAFF, IRF8, FOXF2, TP73, GLIS1, CEBPA, HOXC12, KLF4, TCF7L2, HOXC11, GLI2, RBPJ, CUX1, FOS, PKNOX2, FLI1, NKX2-3, FOXI1, TFCP2, YY2, ZBTB33, FOXH1, GATA1, GSC, REST, RFX3, SOX8, GSX1, SP1, ARNT, EVX1, CDX2, MNT, MYCN, NKX2-8, PHOX2A, EGR2, GRHL1, NRF1, SP3, ZNF282, MYBL2, POU3F2, RORC, GCM1, USF2, TBX20, RUNX2, E2F8, JUNB, GLIS3, BHLHE41, ZNF143, FOXP2, BATF, EHF, EOMES, CTCFL, MTF1, HSF2, TGIF1, SOX10, ZIC1, E2F2, OLIG2, GABPA, SIX2, BHLHE23, TFAP2C, SMAD2, MYBL1, TBX19, ID4, BHLHE40, NFE2, SOX13, RELA, HOXA10, MYF6, PAX5, IRF3, KLF5, SCRT2, ASCL1, YY1, NEUROD2, ERF, TEAD1, MYC, TBX2, CEBPD, OLIG3, FEV, HINFP, SP8, KLF16, GBX2, RUNX1, THAP1, POU6F1, SPI1, NFATC3, TWIST1, LBX2, E2F1, TFEB, BCL6B, NR3C2, POU3F1, ZNF384, SOX4, CEBPE, ZEB1, RFX2, SP4, SPDEF, PBX2, MNX1, E2F3, BATF3, POU4F1, HEY1, PPARA, FOSB, USF1, SMAD3, CDX1, MITF, MEOX2, PRDM1, CENPB, NFYA, NFIL3, GATA6, TFEC, NR3C1, CTCF, SREBF1, TBX21, POU5F1B, IRF5, ONECUT3, ELF1, NOTO, OLIG1, NEUROD1, HESX1, IRF7, ZBED1, SRF, EGR1, NFYB, KLF13, ONECUT2, HSF1, BHLHE22, TEAD2, RORB, PPARG, ESR1, FIGLA, RXRA, ELF5, SCRT1, POU3F3, KLF14, MLXIPL, LEF1, GSX2, NR4A2, HOXB3, POU4F3, PAX1, NFKB2, EBF1, FOSL1, ESX1, XBP1, HIC2, TGIF2, RARA, HMBOX1, IRF1, ZNF740, POU5F1, MAFK, ERG, NKX3-2, FOXK1, SOX21, TCF4, EMX2, PROP1, MAX, HOXA13, E2F4, NEUROG2, HLF, LHX2, JUND, ZSCAN4, TFAP4, STAT3, NHLH1, PROX1, SREBF2, ONECUT1, PBX3, POU1F1, STAT1, CREB3, NR2C2, EN2, MLX, ESR2, GSC2, FOSL2, ELK3, ATF4, HNF1A, ETV5, EMX1, GCM2, MAF, TAL1, VENTX, BARHL2, SOX15, TBR1, SOX9, ELK1, MEF2D, MEOX1, NFKB1, ZBTB7C, KLF9, ELF3, MEF2B, TP63, SIX1, ETV2, NFE2L2, ETV1, ZNF24, E2F6, FOXB1, JUN, CUX2, TP53, RXRG, FOXP1, MSC, DBP, CEBPB, HOXD13, PLAG1, SPIC, MIXL1, GLIS2, ZNF410, NR1H2, EGR3, RFX5, SP2, TEF, HSF4, FOXK2, ZBTB7A, ESRRA, ESRRB, GBX1, MZF1, GRHL2, NRL, ELK4, ETS1, RFX4, FOXA1, HES5, MEF2A, DUXA, HEY2, POU2F1, REL, RELB, TFE3, ZIC4, TCF7L1, PAX9, PBX1, HES7, HIF1A, ETV3

Column: 41467_2020_19579_MOESM5_ESM.xlsx-Sheet1-OCTFs_in_ADR_cells_200
Caption: that the OCTFs are related to stress-response gene transcription (Fig. 1d and Supplementary Data **2**)  Supplementary Dataset 2
Genes (200): EP300, FHL2, TCF12, CHAF1B, STAT1, ENY2, RAN, NFYA, IFI16, ELF1, SRSF2, MEF2D, KLF5, REL, SP3, ILF2, CBL, MLXIP, SAP130, CCAR1, FLNA, WDR5, SAFB, CREBBP, GATAD2B, TOX4, SND1, TCERG1, MLLT6, KMT2A, PSPC1, YBX1, NFRKB, ENO1, CNOT2, RXRA, TAF6, PUF60, MLLT10, POU2F1, RBBP7, KLF4, FUBP1, SMARCC2, RNF2, TRIM28, NEDD8, PRKDC, FOXK2, PML, TCF20, CHD8, GTF2I, HMGA1, PDLIM1, TRIM25, DNMT1, NOC2L, EP400, APEX1, RBM39, RBFOX2, CSDE1, MAFK, YWHAB, NFKB1, SMARCA4, MED1, DOT1L, EWSR1, CREB1, CDK8, ZHX3, SMARCC1, MED14, BRD4, NFIB, CNOT1, PQBP1, LIN54, EDF1, SUB1, NME2, ATF7IP, TAF9, NFIA, MTA2, YEATS2, TAF4B, SUPT6H, THRAP3, ZNF281, ZHX1, FOXK1, SIX4, HDAC1, DEK, NPM1, NUP62, JUNB, ARID1A, TCEA1, SIN3A, FOXC1, SMARCA5, NCOR1, NR3C1, NFIC, HNRNPD, NRF1, BCLAF1, PA2G4, TRIM33, TSG101, TSC22D2, SP1, EYA3, SRCAP, HMGB1, CTBP2, ARID2, ACTL6A, MAML1, CDK2, SPEN, CDC5L, RBBP4, MED12, NONO, MED15, CIC, SMARCE1, TFAP4, SMARCD2, XRCC6, TBX3, NKRF, HDGF, ZNF362, CBX5, NCOA6, PITX1, PHF5A, CNBP, GPS2, SSRP1, STAT3, RUVBL2, TRIP6, ELF2, MNT, ATN1, GABPA, ZMYND8, RBPJ, ARNT, CBX3, RBM14, MEF2A, ZMIZ1, GATAD2A, CALR, JUP, RUVBL1, MYBBP1A, UBE2I, RUNX2, ATF1, HIVEP1, HMGB2, RUNX1, PFDN5, BPTF, AIP, PIAS2, CEBPB, DDX54, KDM1A, SF1, HMGN3, DDX17, HCFC1, CARM1, FOSL2, BTF3, UBTF, ZNF384, RFX1, SNW1, SMAD4, TAF4, NFAT5, ATF7, TRIM24, CHD4, PARP1, NCOR2, SFPQ, VEZF1, DDX5

Column: 41467_2020_19579_MOESM5_ESM.xlsx-Sheet1-OCTFs_in_MCF-7_cells_166
Caption: that the OCTFs are related to stress-response gene transcription (Fig. 1d and Supplementary Data **2**)  Supplementary Dataset 2
Genes (166): MED12, JUN, CBL, WDHD1, KMT2A, RELA, BRD2, SAP130, XRCC6, NFIA, SAFB, NFRKB, EYA3, SMARCC1, SMARCA4, TEAD1, RBM39, FLNA, ILF2, NFYA, MAML2, PAX6, ELF2, RNF2, POU2F1, ATF1, CBX3, TSC22D2, NCOR2, CDK8, EWSR1, TCF20, RBM14, ZNF362, SMARCD2, JUND, NFAT5, MED14, TAF9, SMAD4, SPEN, SP1, JUP, PUF60, NRF1, ZNF384, NFKB1, HIVEP2, GTF2I, DDX5, APEX1, NPM1, ATF7IP, ATN1, PSPC1, DDX17, RBFOX2, TRIM33, NME2, NONO, SF1, RFX1, HMGB1, ZHX1, SP3, MTA2, CCAR1, FUBP1, JUNB, ZHX3, GATAD2B, FOXK2, BPTF, ZNF281, NCOA2, AGO2, FOXK1, ENO1, SND1, SOX9, PA2G4, NFIB, PRKDC, SIX4, TRIM28, DNMT1, GATAD2A, TCEA1, ZHX2, TFAP4, SRCAP, MYBBP1A, VEZF1, ARID2, PML, NCOR1, SFPQ, CNBP, SUMO1, TAF6, CARM1, TOX4, MLLT10, YWHAB, ZMIZ1, NEDD8, RUVBL1, ELF1, MED13, HNRNPD, ENY2, HMGA1, CHD8, HDAC1, FHL2, PSIP1, ARID1A, WDR5, CTBP2, THRAP3, CHD4, SRSF2, TRIM25, STAT3, PARP1, MED15, ZMYND8, FOSL1, TCF12, NCOA6, YBX1, MAML1, EDF1, DEK, TSG101, CNOT1, RBBP7, CIC, CDC5L, RAN, BCLAF1, NUP62, HCFC1, RUNX1, ARNT, SIN3A, RUVBL2, SMARCC2, PDLIM1, LIN54, HMGB3, EP400, TAF4, RBBP4, TCERG1, SMARCE1, YEATS2, PQBP1, MED1, CREB1, PAX8, SNW1, CNOT2, SMARCA5, SSRP1, MEF2D

Column: 41467_2020_19579_MOESM4_ESM.xlsx-Sheet1-Unnamed_1
Caption: chromatin precipitates from GalNAz-treated cells showed the incorporation of azides into O-GlcNAc proteins (Fig. **1**)  Supplementary Dataset 1
Genes (1310): RPL12, CHERP, PPA1, SMU1, ERP44, PFKL, HMGN3, SSR4, DNMT1, L1CAM, NME2, CYFIP1, FOXC1, USP5, ALMS1, SRPRA, ZC3H11A, RBBP7, NAT10, MYH10, LDHA, PTPN1, ZMYND8, ABCF1, ADGRE5, DNAJC7, ITGAV, ACAP1, APMAP, ALDOA, FEN1, TMEM109, DSG2, NUDC, RNPS1, MLLT10, RPS20, RPL14, SEPTIN9, FABP5, PFDN5, NOC2L, CD46, DDB1, ANKRD17, COPG1, PSPC1, SAFB, H1-2, EIF3I, RPL27, HARS1, SEPTIN7, RBM8A, RARS1, PDIA4, GPATCH8, CPSF6, IGF2BP3, PLOD1, NFIB, PRDX6, PRPF40A, AKR1B1, IQGAP1, CACYBP, SRSF2, STEEP1, CENPV, RPS19, AHDC1, HNRNPA3, RBPJ, ETF1, NUTF2, CBX5, IRF2BPL, ZNF862, HCFC1, TRA2B, SCYL2, RNH1, PFDN1, VCP, BAG6, SLC38A2, SUPT6H, MLLT6, EP300, SLC1A5, NANS, JUP, STAT1, ANPEP, MCCC1, YEATS2, VEZF1, GARS1, RPL10, HNRNPUL2, PRPF38A, SRP14, PCID2, ATP2A2, FBL, VPS35, HNRNPA1, PSMD2, RPS26, SEC23A, CHD8, HP1BP3, ERC1, POGZ, EEF1B2, EEF1G, THY1, YWHAZ, TPBG, ILKAP, DNAJC8, SS18L1, HIVEP1, ATP1B1, ACTN1, FHL1, RPL3, ACLY, ICAM1, HLA-A, RAE1, SPTBN1, NOMO1, DDX19A, ENY2, AARS1, MAT2B, CDC73, GMPS, NUP50, RPS7, EML4, PTPN23, TXNDC17, DYNLL1, TPM4, WDR82, DSTN, SCAF11, OSTC, SLC3A2, UBE2N, NUP43, PPM1G, LDLR, CARM1, UBAP2L, TPI1, ITPR1, TIA1, RRBP1, IFI16, RPS27, MPG, TNRC6A, USP14, LPP, RAN, UBTF, PDIA3, CNOT1, FLNC, EEF2, PRKCSH, LMNB1, EIF4A3, CUL4B, SLC25A5, PGRMC1, TUBA4A, STRAP, TAB1, HDGF, HNRNPF, SNRPA, AP2B1, TOP2A, KRT1, G3BP2, HYOU1, NCAPD2, BZW1, HSPA6, ZHX1, HSPA4L, AGFG2, PA2G4, POLDIP3, ACP1, KRT7, SRSF9, RALY, GCN1, MTHFD1, PHC3, ANKHD1, TUBB, LMNB2, HSPA8, EIF3C, SFPQ, CKAP4, SF3B2, PFDN2, KRT8, CTTN, DDX41, INTS12, TMEM123, CCNB1, LGALS3BP, CCT7, EIF2S3, RPS5, S100P, RRP12, MED15, SEPTIN2, LMAN1, RCC1, SARNP, TSG101, NAA15, NUP133, CKAP5, SMARCA5, ANXA7, ARID1A, STRBP, SF3A2, ZFR, QKI, PDLIM7, SART3, DNAJA1, SON, RPS11, MRTFB, HSP90AA1, TNS1, CSE1L, CELF1, SRM, RTRAF, NFIC, SF3A1, TPR, RPL27A, MCM2, RFC4, SEC16A, PUM1, FOXK2, DDX6, PTPRF, GGCX, TAGLN2, NUP188, ZNF281, XPC, NUP210, CLIC1, UPF1, SF3B3, RAB6B, RPS17, MLXIP, FASN, MIF, XRCC5, TPM3, SF1, NCCRP1, IPO7, HNRNPR, TMEM214, CNBP, CCT6A, PRPS1, SRP72, KRT6C, RACGAP1, MNT, CRIP2, RPL32, WDR5, RSL1D1, SERBP1, ANXA6, ITGB1, TAF15, UBN1, IRF2BP2, ALDOC, DDX46, HDAC1, TPX2, HNRNPDL, HNRNPD, CREB1, GNL1, AP2A1, NPM3, YLPM1, YWHAB, MIA3, PRPF3, LDHB, PRRC2C, RRP1B, TRA2A, PML, NCOA6, BCCIP, CIC, DDOST, RCC2, IGF2BP1, NUP98, TBX3, H1-4, RPS8, SRSF6, GNL3, GOT2, SF3A3, OGT, NFKB1, BOLA2, PHGDH, IGF2R, PGAM1, RPS16, SUPT16H, ASPH, CLINT1, NUP35, DDX5, ERH, KPNA3, UBN2, RPF2, BUB3, RXRA, GSE1, TPD52L2, RPL18A, CD55, ASNS, NUFIP2, CNOT2, ZC3H13, PCBP2, YWHAG, UBXN1, RAI1, CSTF1, FAM50A, EZR, PPIA, ATIC, SACK1D, NAP1L1, TSR1, DDX47, ACTA1, WRNIP1, FUBP1, GDI2, ATXN10, EWSR1, PARP1, ELAC2, RBM47, NOL4L, LYPD3, DDX42, HSPA1A, CCAR2, ACTL6A, RTN4, HSPA9, ACTB, PKM, DOT1L, PWP2, NASP, RNF2, ECE1, USP7, UBE2V2, DSP, WDR1, GAPDHS, CPNE1, PPME1, BST2, FARSB, TAF4, NCOA5, LARP4, SEC24B, PQBP1, DEK, S100A10, RBFOX2, NAPA, SEC24A, TMED10, LUC7L2, ILF3, PRRC2B, ATF1, SNRPA1, HSPA5, TES, NSUN2, RFX1, TFAP4, FXR2, ADSS2, ARL6IP4, SEC13, HNRNPM, TCF20, METAP2, GART, NQO1, IPO5, NFAT5, PEG10, IKBIP, EIF4G3, SRRT, NCOR2, CD59, TBCA, FAU, OXSR1, SMAD4, SPEN, SERPINB1, MYO1E, DCP1A, BICRAL, NPM1, EIF4A1, TUBA1C, KPNB1, H1-1, CSPG4, TBL3, CBL, NARS1, EPB41L2, PPP1R12A, RPS10, UBE2I, ACSL4, MRTO4, CAPRIN1, CDK8, SEC61B, SNX3, ATN1, RC3H2, HMGB1, YTHDF1, RANGAP1, PSMD4, ACTR3, RAB10, PRMT1, PHF21A, EDC4, MTA2, PSMB1, RPL13, BPTF, NXF1, BRIX1, PPP1CA, DHX15, RAD54L2, NEDD8, MED14, PDCD6IP, NUP107, SMARCC1, FLNB, LIN54, PRP4K, DAB2, HGS, ADRM1, HNRNPU, ZYX, S100A6, EIF5B, SARS1, TRPC5, PPID, QSER1, PROSER1, HMCES, SEC24C, HEATR3, KDM3B, SNRPD2, ANXA1, PRDX4, SSRP1, H3C14, TCF12, SUN1, GCLM, KPNA6, ACTN4, SNRNP70, ATXN2, DRG1, LSM2, POU2F1, ZBTB33, MSH2, ALYREF, NOTCH1, ZC3H10, RPL24, LAMP1, DDX54, CCAR1, EIF3D, TOX4, SSR1, PAPSS1, IPO8, ATF7IP, ILF2, RPS3, RPL35, CROCC, TIAL1, EP400, TCERG1, RPL4, KRT5, CNOT9, OSTF1, ZC3HAV1, ELF1, MYH9, RPS9, XPO7, UBE2M, CFL1, MSH6, RPL38, PES1, NUP160, PABPC4, M6PR, MED1, SNRNP40, SIN3A, HBA1, NR3C1, NUDT21, PTDSS1, FUS, ZNF703, RPS27L, CMBL, HMGN4, RPL37A, FLNA, BCLAF1, SEC24D, CCT2, TMPO, GLE1, RPL17, MAML1, RBM33, MAFK, SSB, PGK1, RRP9, FARSA, MBNL2, PSMD11, PRPF8, RPS4X, SNRPE, GTPBP4, LARP1, GORASP2, KYNU, AHCY, COPB2, STAM, FTSJ3, CALU, CALR, CAD, RANBP2, DHX9, NUP58, ESD, EEF1D, S100A11, GLMP, NUP214, SAP30BP, ZNF384, LRIF1, DPYSL2, ZNF706, GNB2, SEC23IP, GABPA, U2AF1, RPS13, PPIB, DNAJC9, CHAMP1, KRT14, PRRC2A, JMJD1C, ALB, UBQLN2, TMED9, VIM, RPS6, PPP1CB, PTBP1, CBLL1, CHD4, PDCD5, TNPO1, LUC7L, PRPF4, FNBP4, TGM2, CD320, TRAP1, SETD1A, MCAM, PSME3, NUDT5, DDX39B, TCEA1, SMC1A, RPL36AL, CCNL1, DDX21, HMGB2, ADH5, NPEPPS, MDH2, DYNC1H1, CDA, PNN, ITSN2, SEC23B, RBM4, FXR1, PRPF19, NUP37, SRSF3, H2BC21, MACROH2A1, CAND1, MKI67, H1-10, RPS6KA1, RPS2, DYRK1A, ACADVL, PFDN6, THRAP3, SIX4, UGDH, ZRANB2, LBR, FMR1, ZC3H14, FKBP1A, DDX27, PIAS2, RPS18, GATAD2B, HNRNPAB, SLIRP, KMT2A, CDK12, MATR3, GEMIN5, RPL8, CD44, PON2, SMARCA4, HMGN2, BCAS2, TMEM209, ATXN1L, ZNF638, NUP93, SMARCE1, RPL7, PHB1, ST13, UHRF1, RBM27, CAPZA1, RBM14, RUVBL2, HLA-B, PDCD6, LRRC47, RBM25, SHMT2, XPOT, RPL23, NRF1, ATF7, RPL23A, SH3GLB2, H2AC6, CCT3, RPS23, ADAR, CMPK1, LMO7, HMGA1, RPA1, PFN1, PSMG1, GET3, TMEM43, RPL11, CDK1, WARS1, YTHDF2, PAPOLA, AIP, NONO, PRDX2, RPL5, AIMP1, XRN2, STMN2, P3H1, NPTN, MCM5, KRT17, ANXA2, NUP42, SCAMP3, OGA, HNRNPA2B1, DNAAF5, NCOR1, AHSA1, ELF2, MARS1, RPL22, MDH1, CRIP1, TUBB4B, TTLL12, PGRMC2, EIF1AX, PSMD5, PALLD, RAP1A, CCT5, PDLIM1, VBP1, SRRM2, H1-5, PDAP1, RPL36, CBX3, SERPINB6, U2AF2, CYC1, POLR2B, GTF2I, IMPDH2, ATP1A1, RANBP1, LRRC59, RBBP6, CSTF3, SRSF5, EMG1, UBQLN1, YWHAH, PABPN1, COPA, ZC3H15, SPTAN1, P4HA1, FUBP3, SP1, ZMIZ1, MBNL1, DDX17, PIN1, CDKN2AIP, SRSF10, EEF1E1, TRAM1, PUF60, FOXK1, KHDRBS1, FSCN1, ARF1, PFN2, SRSF7, MOGS, ARPC1B, WBP11, NUP54, CPM, PACSIN2, CLTC, CDC5L, BCORL1, ANLN, TLE3, FKBP4, ARID2, WAC, PAICS, RPS24, KHDC4, CD36, CSTF2, RPS3A, DDX23, TMEM131, MED12, TMEM33, EIF3E, EBNA1BP2, TXNDC5, CYCS, NUP88, HNRNPA0, VPS37A, GPI, MAPRE1, SEC31A, PSMD8, EIF4H, EFTUD2, FLYWCH2, RHOC, B2M, HNRNPC, PSMA4, RPL15, RPN1, YTHDF3, PCBP1, YARS1, KRT2, SLC7A5, SEH1L, SEC61A1, SND1, NOP2, RPS21, SUN2, THOC2, RBMS1, SBDS, RPL31, ZNF592, TRIM28, GRN, IDH1, S100A16, SERPINH1, TAF6, AGRN, CRTC3, MYBBP1A, ASS1, CAPZB, TALDO1, RBM10, ATP1B3, LMAN2, CDC42, NOLC1, FIP1L1, POP1, RPL29, RAB7A, EPRS1, CIAPIN1, SNRPN, UBAP2, CD9, SP3, RPL6, FKBP5, CLUH, ABCF2, YWHAE, PAFAH1B2, SUMO2, KPNA4, TOR1AIP1, DDX1, S100A4, MAU2, FKBP3, ITGA3, ZHX3, CANX, EIF4G1, PLP2, ATP5F1C, KPNA2, SLC25A3, MEF2A, LASP1, KANSL3, SBNO1, PHF5A, EIF3L, ENO1, CPNE3, PITX1, SNW1, TMOD3, AHCYL1, TUBA1B, CSTB, LUC7L3, STIP1, GALNT2, NAP1L4, HNRNPUL1, ERP29, MUC1, TCOF1, PHACTR4, TUFM, RPS12, NFRKB, DDX3X, GATAD2A, TRIP6, CEBPB, SRSF11, ECH1, RPL35A, SASS6, VARS1, TLN1, SCAF8, TRIM24, CTPS1, KRT86, ZNF207, GNS, SMARCD2, CALM1, NUP85, TFRC, TROAP, CDK13, RPS15A, SAP130, MYL6, DKC1, ESYT1, SYNCRIP, EDF1, PPP6R2, RPL28, POR, MYL12A, CSDE1, RUNX2, RGPD3, BTF3, DENR, RACK1, STUB1, NCLN, H1-3, FKBP10, LRP1, ITGA5, U2SURP, RAD23B, TKT, HSPB1, DAD1, RPL18, HUWE1, AHNAK, GOLM2, PSMA7, LMNA, RPS29, PICALM, MYPN, ITGA6, MCM3AP, KHSRP, BZW2, H2AZ2, H2BC14, UNK, TOMM70, YWHAQ, MDC1, FHL2, NUP153, ATXN2L, EEF1A2, HSPA14, HNRNPH1, EIF2S2, SF3B1, CCT8, RBM26, ANXA5, GPS2, RAVER1, SMARCC2, CIRBP, GAPDH, RBBP4, LGALS1, ANXA11, CSNK2A1, PTGES3, PCNA, PSMA3, RPRD1B, NKRF, KLF5, RPS27A, TAF9, EIF2S1, PABPC1, ELAVL1, MTREX, AP2M1, KTN1, ZNF609, NOP58, ATP5F1A, RUVBL1, RECQL, CREBBP, BRD4, EMD, VDAC1, RO60, ATP5F1B, WDR36, TCP1, EPPK1, STAT3, CKB, DAG1, CHAF1B, CTBP2, RIPOR1, PEBP1, EIF6, SRPRB, PLOD2, PDLIM5, RPL26, ACIN1, RPL21, PSMA1, CSNK2B, NPC1, KARS1, PSMC2, SUGT1, KPRP, TARS1, FOSL2, SSR3, DIS3, BSG, TSC22D2, RPL30, MSN, BYSL, RPL34, ARCN1, PDS5A, HECTD1, PHB2, MCM6, CCT4, CD70, MCM4, ARNT, CPSF7, IARS1, HBB, DIDO1, SLC25A11, PHC1, YBX1, NFIA, SNU13, VDAC2, SUB1, HNRNPL, DLG5, AHCTF1, EIF3A, IK, ECPAS, TRIM33, CAPG, RPLP2, NFYA, LRPPRC, ANP32E, SEC22B, KRT18, POM121, EMSY, CCNK, SPPL2A, KLF4, GNAI2, SCRIB, H1-0, CDC37, HDLBP, CDK2, RPS14, GANAB, NCEH1, SFN, SS18, HINT1, KRT10, TXN, AKAP8L, HSPH1, FKBP9, H2AC20, TOP1, PGD, TRIM25, RBM39, SNRPD1, PLOD3, RPL10A, STMN1, MEF2D, PRKDC, RPS25, MRC2, DNAJA2, RUNX1, POLR1G, RPL9, DNAJB1, DARS1, PC, EEF1A1, SCARB1, ARHGDIA, NOP56, STOM, TARDBP, EIF4B, PPP2R1A, EIF3B, RIPK1, TXNRD1, VCL, COLGALT1, NUP155, HLA-C, NUCLEOLIN, CSRP1, KRT9, SRCAP, TSLIG3A, PCMT1, PLIN4, PLS3, NUP205, JUNB, WNK1, DAZAP1, ALPI, KDM1A, PSMD3, ZMYM4, EGFR, PRC1, NUP62, REL, ATXN1, EIF5A2, GSTP1, RPL13A, AKR1A1, KIFC1, BAG3, EYA3, TFG, CDK11A, PSMA6, MCM7, CTSD, LSM12, PLEC, GSPT1, NCSTN, NMT1, RPL7A, POM121C, TOMM34, G3BP1, SRI, CLPTM1L, CNDP2, NUMA1, UBA1, BUD23, APOA2, ZNF362, TAB2, HSP90AB1, NIT2, HSP90B1, CNOT4, TK1, UBA2, RPRD2, CRTC2, XRCC6, APEX1, CHTOP, PROCR, CRTAP, PDIA6, SCARB2, HSPD1, ZNF326, MAT2A, LYAR, PRDX1, SRSF1, PPP1CC, PODXL, ACACA, XPO1, STEAP4, LGALS3, PUM2, CLPTM1, RPL19, RBM12, RBMX, REPS1, SMC3, HSPA4, HNRNPH3, TAF4B, P4HB, HNRNPK, SMC2, MCM3, SNRNP200, MAP4, DPYSL3, PRRC1, TNPO3, KRT16, RTCB, PFKP, RPSA, SNRPD3, CEP170, MT1M, AGFG1, TXLNA
